Paper: PMC7873872
Gene lists read by software from the paper's tables and supplementary files (Rummagene). Names were converted to human gene symbols, whatever the organism studied; row order is not kept.

Column: fgene-11-610350.nxml--RBPs
Caption: construct a prognostic risk model in modeling cohort. These eight pRBPs are shown in **Table 3**  RNA-binding proteins (RBPs) selected to construct prognostic risk model by multivariate Cox regression analysis in modeling cohortPABPC1PRPF6OAS1RBM5LSM12IPO7FXR1RBM6
Genes (8): FXR1 IPO7 LSM12 OAS1 PABPC1 PRPF6 RBM5 RBM6
